Paper: PMC9179903
Source: Rummagene, which extracts columns of genes from supplementary tables. Genes are given as human symbols even where the study used another organism, and not in the table's order.

Column: cells-11-01784.nxml--Upstream
Caption: various growth factors—e.g., AGT, TGFB3 and FGF21, including neurotrophic factors BDNF, HGF and NGF (**Table 3**)  Upstream regulators identified as significantly activated in the “OHT + DREADD” RGCs as compared to “OHT” RGCs (FDR ≤ 0.1, p-value of overlap ≤ 0.01, |z-score| ≥ 1.95)HIF1ABDNFAGTTGFBR2TNFFOXO3IL6NGFMAPK3TGFB3CSF2CHUKNgfFGF21EP300IKBKBHGFCXCL12IL3IKBKGNTRK1
Genes (20): AGT BDNF CHUK CSF2 CXCL12 EP300 FGF21 FOXO3 HGF HIF1A IKBKB IKBKG IL3 IL6 MAPK3 NGF NTRK1 TGFB3 TGFBR2 TNF
